Paper: PMC3935148
Gene lists read by software from the paper's tables and supplementary files (Rummagene). Names were converted to human gene symbols, whatever the organism studied; row order is not kept.

Column: DataSheet2.XLSX-S2_Genes_brain_enrichment-226_genes_contributing_to_GO-term_enrichment_in_brain_tissue
Caption: in the brain contributed to the observed enrichment (n = 226 genes; Supplementary Table **S2**)  Click here for additional data file
Genes (220): ABCC1 ABCG5 ACKR4 ACTN2 ACVR2A ADCY10 AJAP1 ARHGEF11 ARMH4 ASIC2 ATP6V1C1 B3GALT1 BASP1 BCL10 C11orf87 C1orf185 CACNB2 CACNG2 CACNG8 CADM2 CBLN2 CBLN4 CD53 CD8A CDC42EP2 CDH12 CELSR2 CHRNA4 CLPTM1L CLTA CNIH3 CNTNAP5 COX18 CYP27C1 CYSLTR2 DAGLA DCT DKK1 DLGAP3 DRD1 DRD5 DSCAM DSEL EFNB3 FAM162B FAM180B FAT2 FFAR1 FLRT1 FLRT2 FUT9 GABRA4 GABRB2 GAL3ST3 GDPD2 GNA13 GNG8 GOLIM4 GP1BA GPC5 GPR12 GPR150 GPR153 GPR158 GPR180 GPR22 GPR26 GPR37 GPR6 GPR63 GRID2IP HCN1 HEG1 HS3ST4 HS6ST1 HS6ST3 HTR1E HTR1F HTR2A HTR5A HTR6 IER3IP1 IL1RAPL1 KCNA4 KCNA5 KCNAB3 KCNB1 KCNB2 KCNH1 KCNJ2 KCNJ5 KCNJ6 KCNK12 KCNK13 KCNN3 KCNQ3 KCNS1 KCNS2 KCNV1 KCTD16 KIAA0319 KLB LAMTOR3 LDLRAP1 LETM1 LHFPL1 LHFPL4 LHFPL5 LHFPL7 LINGO2 LMTK3 LPCAT4 LRFN1 LRFN2 LRIT2 LRRN2 LRRTM3 MAS1 MCHR2 MSN NALF1 NDST4 NEGR1 NLGN4X NMUR2 NOTCH1 NOX3 NRG3 NUP155 NUS1 OPALIN OPRD1 OPRK1 OR1K1 OR2C1 OR52N4 PALM PCDH10 PCDH8 PCDHB2 PCDHB5 PCDHB6 PGBD5 PGRMC1 PIK3AP1 PKD2 PLA2G5 PLGRKT PLPP6 PLXNA2 PRB3 PRLHR PRMT8 RAB29 RAB39A RAB3C RAP2B RASD2 RGS7BP RIPK1 RIT1 RRH RTN2 RTN4RL1 SDC3 SDC4 SGCG SHROOM4 SLC11A1 SLC13A4 SLC22A17 SLC22A6 SLC24A2 SLC25A28 SLC25A4 SLC35B4 SLC35F3 SLC5A4 SLC9A6 SLCO4A1 SLITRK1 SSTR4 ST6GALNAC3 ST8SIA5 STARD8 STEAP1 SV2B SYT10 TAC1 TACR2 TAS2R4 TAS2R40 TAS2R5 THSD7A TLCD5 TMEM102 TMEM132B TMEM132D TMEM132E TMEM151A TMEM163 TMEM164 TMEM176B TMEM18 TMEM183A TMEM216 TMEM72 TMEM74 TMIGD2 TNFSF18 TNFSF9 TRPC5 TRPV4 TTYH2 UBQLN2 VAPA VAV2 VN1R1 VSTM2B ZDHHC13
